Paper: PMC5736867
Source: Rummagene, which extracts columns of genes from supplementary tables. Genes are given as human symbols even where the study used another organism, and not in the table's order.

Column: fgene-08-00213.nxml--Genes_a
Caption: For six miRNAs (bta-miR-210, −96, −182, −18**3**)  Selected candidate genes related to CL development, function, and regression that are targeted by DE miRNAs common to all: eCL vs. mCL, lCL, and rCLPTENCDKN1BCDKN1ACdk6VEGFAHIF1AFGF2FGF9PGRANGPT1ANGPT2IGF1RS1PR1EDN2FLT1FGFRL1THBS1TIMP-1Col4a1EphA2MMP-2MMP-9MMP-7IFNGTNFPTGS2STAT3SMAD4SMAD2BMPR2TGFbR2TGFbR1TGFb1IL8IL18
Genes (29): S1PR1 MMP9 PGR PTGS2 FGF9 EDN2 FGFRL1 IFNG CDKN1A TNF FGF2 SMAD2 FLT1 STAT3 CXCL8 IL18 BMPR2 ANGPT1 TIMP1 SMAD4 ANGPT2 PTEN MMP2 CDKN1B MMP7 THBS1 VEGFA IGF1R HIF1A
